Paper: PMC12769604 (part 3 of 3)
Source: Rummagene, which extracts columns of genes from supplementary tables. Genes are given as human symbols even where the study used another organism, and not in the table's order.

Column: 13402_2025_1147_MOESM6_ESM.xlsx-Table_S4_3_Venn-Scissor_AND_Tumor_NOT_Prognosis
Genes (69): AKR1C2 ALDH3A1 ASPH ASPSCR1 ATP6V1C1 CCL20 CCNB2 CD24 CENPX CKB COCH COMMD4 COX7B2 CSAG1 CSNK2B CSRP2 CTAG2 DDIT3 DNAJB11 DUT EFNA1 FAM133A FDPS FTH1 GBP2 GGH GLUL GTSF1 HRCT1 HSP90AB1 IFI27L2 KISS1 LGALS4 LY96 LYZ MAGEA3 MAGEA6 MCM4 MDK NARF NELFE NMB NPM2 NSMCE2 NUPR1 OSGIN1 PCNA PDZK1IP1 PHPT1 PLP2 PYCARD RAMP1 RRAGD SCGN SDF2L1 SELENOM SERPINH1 SIPA1L2 SMC2 SMIM29 SMYD2 SPON2 SQSTM1 SSX1 TMED3 TP53I3 TUBA1B TXNRD1 UPK3A

Column: 13402_2025_1147_MOESM6_ESM.xlsx-Table_S4_3_Venn-Scissor_AND_Prognosis_NOT_Tumor
Genes (351): AAMP AATF ACP1 ACTB ACTG1 ADM AHSA1 AHSG AIP AK2 AKR1A1 AKR7A2 ANP32A ANP32B ANP32E ANXA5 AP1M2 AP2M1 APEX1 ARF4 ARL1 ARPC3 ASAH1 ATIC ATP5F1B ATP5MC1 ATP5MJ ATP5PB ATP5PD ATP6AP2 ATP6V0B ATP6V1F B3GAT3 BAG3 BANF1 BCAP29 BCAS2 BCL10 BRIX1 BTF3L4 BTG3 BUB3 BUD23 BUD31 CALM2 CALU CAP1 CCNL1 CCT2 CCT4 CCT7 CCT8 CD63 CDC123 CDC42 CDCA7L CDK2AP2 CFL1 CHCHD2 CHCHD3 CHORDC1 CLTA CNBP COMMD7 COMMD9 COPE COPS6 CORO1B CPNE1 CTSB CTSD CXCL1 CXCL3 CXCL8 DAB2 DAD1 DBI DCTN2 DDOST DDX27 DEGS1 DENR DLK1 DNAJB4 DNAJC8 DNTTIP2 DRAP1 DUSP23 DYNLL1 EEF1AKMT4 EIF1 EIF1B EIF2S1 EIF2S2 EIF3H EIF3I EIF4A3 EIF6 EMC3 ENO1 ERI3 ERO1A ERP29 ESF1 FAM3C FKBP4 FLOT1 FUCA2 FUNDC2 FXR1 GADD45A GAPDH GDI2 GLO1 GLRX GLRX2 GLRX3 GMPS GNAI3 GNL3 GON7 GPI GSS GTPBP4 HDAC1 HEXB HILPDA HM13 HMGN1 HMGN2 HNRNPA2B1 HNRNPA3 HNRNPR HNRNPU HSP90AA1 HSP90B1 HSPA1B HSPA4 HSPA5 HSPA8 HSPA9 HSPD1 HSPH1 HTATIP2 IDI1 IER3 IFT25 IGFBP3 IPO7 JMJD6 KDELR1 KPNB1 KRT18 KRT8 LDHA LMAN2 LRRC42 LRRC59 LYSET LZIC MAD2L2 MAFF MAGOH MAPRE1 MARCKSL1 MCRIP1 MED10 MED8 METTL23 MID1IP1 MRPL13 MRPL18 MRPL21 MRPL47 MRPL58 MRPS15 MRPS7 MRTO4 MTCH1 MYL12B NAP1L1 NAP1L4 NDUFAF3 NDUFS8 NHERF1 NOL7 NONO NOP58 NPC2 NRAS NRBP1 NRDC NSFL1C NUDT5 NUTF2 OLA1 OPTN PA2G4 PACSIN2 PAK1IP1 PAPOLA PDAP1 PDCD10 PDHA1 PDIA6 PDZD11 PEF1 PFDN2 PFN1 PGK1 PHAX PLIN3 PLOD2 POLR2H PON2 PPA1 PPIA PPIL1 PPM1G PPP1CC PPP1R15A PRDX1 PRDX5 PRELID1 PRMT1 PRPF6 PSMA3 PSMA5 PSMB2 PSMB5 PSMB9 PSMC2 PSMC3 PSMC4 PSMC5 PSMD11 PSMD12 PSMD13 PSMD14 PSMD2 PSMD8 PSMF1 PTGES3 PUM3 RAB10 RAB13 RAB32 RAB5C RAB7A RACK1 RAD21 RALA RAN RANBP1 RAP1A RAP1B RBBP7 RBM39 RGS14 RHEB RHOC RIPK2 RNH1 RPL14 RPL29 RPL5 RPLP1 RPS8 RRP7A RSL1D1 RTL8A RTN3 RTRAF S100A16 S100A9 SELENOF SELENOK SELENOS SERBP1 SERINC2 SERPINE1 SF3A3 SF3B2 SF3B6 SH3GLB1 SLC16A1 SLC35F6 SLC39A1 SMS SNRPA1 SNW1 SNX2 SNX7 SRPK1 SRSF3 SSB SSR3 ST13 STMP1 STOML2 SUB1 SUMO2 SUPT16H SYNCRIP TAF9 TALDO1 TATDN1 TCEA1 TCP1 TIMCC TIMM50 TM4SF1 TMCC1 TMED5 TMED9 TMEM50A TNFRSF12A TPD52 TPI1 TPM3 TRAPPC3 TRIB3 TRMT112 TSPO TUBA1C TUBA4A TUBB TUBB2A TXN TXNL1 UBA2 UBE2C UFD1 UGDH UQCRH UROD USP14 UTP11 UTP18 VDAC1 VDAC2 VMP1 VPS25 VPS26A VPS29 XRCC5 XRCC6 YBX1 YIF1B YWHAQ YWHAZ

Column: 13402_2025_1147_MOESM6_ESM.xlsx-Table_S4_3_Venn-Tumor_AND_Prognosis_NOT_Scissor
Genes (1032): AACS ABCC1 ABCC10 ABCC4 ABCC5 ABCF2 ABHD12 ABHD17C ABHD4 ACACA ACLY ACP4 ACTL8 ACYP1 ADA ADAM12 ADAM15 ADAM9 ADAMTS10 ADAMTS9 ADAMTSL5 ADAT2 ADCY6 ADGRG2 ADISSP ADM2 AGAP1 AGBL3 AGBL5 AGRN AIFM2 AKIP1 AKR1B15 ALPK3 ALYREF ANAPC7 ANGPT2 ANKRD13B ANKRD27 ANKRD52 ANKRD9 ANKS3 ANKZF1 ANLN ANO10 ANXA2R AP4M1 AP5Z1 APLN APLP1 APOBEC3B ARHGAP11A ARHGAP39 ARHGEF16 ARHGEF39 ARID3A ARL16 ARL2 ASAP1 ASF1B ASPHD1 ATAD3B ATAD5 ATAT1 ATP13A2 ATP1A1 ATP6AP1 ATP6V1E2 ATXN7L2 ATXN7L3 AUNIP AURKB B3GALNT1 B4GALNT1 B4GALT3 B4GALT7 BAIAP2L2 BAK1 BARD1 BATF BAX BCAP31 BCAS4 BCAT1 BCL2L12 BCL9 BCL9L BCORL1 BEND3 BFSP1 BIRC7 BLOC1S3 BLTP2 BMF BOLA1 BOP1 BORA BRCA1 BRD9 BRSK1 BUB1 BZW2 C19orf25 C1orf35 C1orf74 C20orf96 C21orf58 C3orf62 C4orf46 C5AR2 C5orf34 C5orf46 C6orf52 C8orf33 C8orf76 CAD CANT1 CAPG CAPN10 CASP2 CASQ2 CASTOR2 CBFA2T2 CBX2 CCDC102B CCDC134 CCDC137 CCDC142 CCDC163 CCDC167 CCDC170 CCDC24 CCDC77 CCDC88A CCDC93 CCDC97 CCL25 CCNA2 CCNE1 CCNE2 CCNF CCSAP CD320 CD58 CDC25A CDC25B CDC25C CDC45 CDC6 CDC7 CDCA2 CDCA3 CDCA4 CDCA5 CDCA8 CDK16 CDK5 CDK5R1 CDPF1 CDT1 CELSR3 CENPA CENPE CENPH CENPI CENPL CENPO CENPQ CENPU CEP131 CEP19 CEP250 CEP41 CEP55 CEP72 CEP85 CERCAM CGREF1 CHAF1B CHEK1 CHEK2 CHGA CHKA CHML CHST1 CHTF18 CIART CIB2 CIP2A CKAP2 CKAP2L CKAP4 CLCN2 CLEC2L CLK2 CLSPN CLSTN1 CMTM4 CNIH4 CNPY2 CNTNAP1 COA6 COL11A1 COL5A3 COLEC12 COMMD5 COX19 COXFA4L3 CPAP CPSF1 CPSF4 CPXM1 CRAMP1 CRELD1 CRYBG2 CSAG3 CSNK1E CSTF2 CSTPP1 CTSV CTXN1 CUEDC1 CYB561 CYB561D1 CYB5R5 CYRIB CYTH3 DAGLA DARS2 DBF4 DBF4B DCAF16 DCK DCLRE1B DCLRE1C DDIAS DDX11 DDX39B DEAF1 DENND4B DENND6B DEPDC1 DEPDC1B DHDH DHRS13 DHX34 DHX57 DIAPH3 DIRAS1 DKK3 DLGAP5 DLK2 DNA2 DNAJA4 DNAJC5 DNAJC6 DNAJC9 DNER DNM1 DNMT3A DNMT3B DOCK6 DPCD DPH2 DPH7 DQX1 DRC10 DRC2 DSCC1 DSN1 DTL DUSP12 DVL2 DVL3 DYRK2 E2F1 E2F2 E2F3 E2F5 E2F8 EDC3 EDIL3 EEF1E1 EFNA3 EFNA4 EHMT2 EIF4EBP3 ELAPOR1 ELOVL1 EME1 ENTPD6 ENTREP3 EPRS1 EPS8L3 ERBB3 ERCC6L ERFE ERMP1 ERVK3-1 ESPL1 ETV4 EXO1 EXOG EZH2 FABP6 FAIM FAM178B FAM193B FAM219A FAM241B FAM24B FAM50A FAM78B FANCA FANCD2 FANCE FANCI FBF1 FBL FBXL19 FBXL6 FBXL7 FBXO43 FCGBP FDCSP FGFR4 FHL3 FIGNL1 FKBPL FLAD1 FLNC FLVCR1 FLYWCH2 FOCAD FOXD2 FOXK1 FOXM1 FOXRED2 G6PC3 GABBR2 GAL3ST1 GALNT10 GAS2L3 GBA1 GCNT3 GDPD1 GGA3 GINS1 GINS2 GINS3 GIT1 GJA5 GLA GLDN GLMN GLMP GLS GNAZ GNB1L GNPDA1 GORAB GPATCH4 GPD1L GPIHBP1 GPRIN1 GPX7 GRAMD1A GRK6 GSDME GTPBP2 GTSE1 GUCY2C H2AC25 H2AX H2AZ1 HAGHL HAUS1 HAUS5 HAVCR1 HCFC1 HCN2 HDAC11 HDAC4 HDAC7 HEATR1 HELLS HES4 HGH1 HGS HHIPL2 HJURP HMGN4 HMGXB3 HOMER3 HOXC9 HOXD9 HRAS HROB HSDL1 HSF1 HSPB8 HTRA3 IBSP IFT52 IFT80 IGF2BP3 IGHMBP2 IGSF3 IKBKE IL11 IL4I1 ILDR2 ILF3 IMPDH1 INCENP INTS8 IP6K1 IPO9 IQCC IQGAP3 IRAK1 IRGQ ITGAV ITGB3BP ITLN2 KANTR KAZALD1 KCNF1 KCNJ11 KCTD17 KCTD7 KDELR3 KHDC4 KIF11 KIF14 KIF15 KIF18A KIF18B KIF20A KIF20B KIF22 KIF23 KIF2A KIF2C KIF3A KIF3C KIF4A KIFC1 KITLG KLC2 KLHL17 KLHL23 KMT2B KNOP1 KNTC1 KRABD3 KRT17 KRT20 KRTCAP2 KSR1 LAMB1 LIMK1 LIN9 LLGL1 LMNA LMNB1 LMNB2 LOX LOXL4 LPCAT1 LPCAT2 LPL LRFN4 LRP4 LRR1 LRRC1 LRRC14 LRRN2 LYG1 LYRM4 LYSMD1 MACIR MAFG MAGED2 MAMSTR MAP3K9 MAP4K2 MAPK12 MAPK3 MAPK8IP3 MAPT MAST2 MATN3 MAVS MCM10 MCM2 MCM3 MCM5 MCM6 MCM8 MCRS1 MDC1 ME1 MED22 MELK MEP1A MESP2 METTL18 METTL27 METTL3 METTL6 MEX3A MFAP2 MFSD6 MGAT5 MICAL1 MMP1 MMP10 MMP12 MMP14 MMP9 MPP3 MPP7 MPV17 MPZ MPZL1 MRGBP MRPL9 MRPS21 MSH2 MSTO1 MTA3 MTCL2 MTFR2 MTHFD1L MVD MXD3 MYBL1 MYBL2 MYCN MYL6B MYO18B MYO19 MZT1 NAA40 NABP2 NAGPA NALF2 NAT9 NCAPD2 NCAPG NCAPG2 NCAPH NCAPH2 NCDN NDOR1 NDRG3 NECAB3 NECTIN1 NECTIN4 NEIL3 NEK2 NETO2 NFE2L3 NFYA NHSL3 NLE1 NOL12 NPAS2 NPC1 NPEPL1 NPLOC4 NQO1 NR6A1 NRCAM NRM NSD2 NSUN5 NT5DC2 NTAQ1 NUDCD1 NUDT1 NUDT17 NUP107 NUP155 NUP205 NUP210 NUP37 NUP93 NVL NXPH4 OCRL OGG1 OIP5 OLFML2B ORC1 ORC6 OSBP2 OSBPL3 OSR2 OTUB2 OTUD3 OTUD6B OXCT1 OXLD1 OXTR P2RY8 PACC1 PACS2 PADI3 PAEP PAGE2B PAQR4 PARP1 PARPBP PAX8 PCDHB14 PCED1A PCSK9 PDCD2L PDCD5 PDE7A PDSS1 PFKFB4 PFKM PFKP PFN4 PGBD1 PGF PGS1 PHF19 PI4KB PIF1 PIGC PIGU PIGZ PIK3R6 PKMYT1 PLCB1 PLCD3 PLCG1 PLCXD1 PLK1 PLK4 PLN PLOD3 PLXNA1 PM20D2 PNCK PNMA1 POGK POLA1 POLA2 POLD1 POLE2 POLG2 POLR1G POLR2K POSTN PPFIA3 PPIH PPP1R13L PPP1R14B PPP1R14C PPP1R14D PPP2R2C PRCC PRDM15 PRELID2 PRIM1 PRIM2 PRKCD PRKRIP1 PRMT3 PROSER3 PRPF3 PRPF40B PRR11 PRR12 PRR19 PRR3 PRR7 PRRT3 PRSS2 PRTFDC1 PRXL2B PSMB4 PSMC3IP PSMG3 PSRC1 PTGFRN PTHLH PTPDC1 PUS7 PUSL1 PWWP2B PYCR2 PYGB PYGO2 QPCTL QTGAL RAB24 RAB3B RABIF RACGAP1 RAD18 RAD51 RAD54L RAD9A RADX RAP1GAP RAP2A RBL1 RBM3 RCC2 RCN2 RDM1 RECQL4 RECQL5 REEP4 RFXANK RHEBL1 RHNO1 RHOBTB1 RHPN1 RIBC2 RMI2 RNASE1 RNF157 RNF227 RNF24 RNF44 RNF8 ROBO1 RPL10L RPL38 RPL39L RPL8 RPS21 RPS5 RRS1 RTN2 RUSC1 SAC3D1 SACK1D SAMD1 SAMD10 SANBR SAPCD2 SASS6 SBF1 SCAMP3 SCML2 SCNM1 SCRIB SEMA3F SEPTIN8 SERHL2 SERPINE2 SFRP2 SFSWAP SGO1 SGO2 SH3PXD2B SHARPIN SHC1 SHCBP1 SHLD1 SIRT7 SIX2 SKA1 SKA3 SKP2 SLC12A7 SLC16A11 SLC16A3 SLC1A3 SLC1A4 SLC1A5 SLC22A15 SLC22A5 SLC25A19 SLC26A11 SLC26A6 SLC2A1 SLC2A5 SLC36A1 SLC38A1 SLC38A12 SLC38A6 SLC39A10 SLC41A1 SLC41A3 SLC4A11 SLC4A2 SLC51B SLC52A2 SLC5A11 SLC75A1 SLC7A1 SLC7A11 SLC9D1 SLCO2A1 SMARCD1 SMARCD3 SMG5 SMG9 SMOX SMYD3 SMYD5 SNRNP70 SNRPA SNRPD2 SNRPE SNX8 SOCS7 SORT1 SOX12 SOX2 SPAG5 SPARCL1 SPATC1L SPC24 SPC25 SPDL1 SPHK1 SPIN4 SPINDOC SPINK1 SPRING1 SPSB2 SRC SRGAP2 SRM SSR2 ST6GALNAC4 STAMBPL1 STC2 STIL STK11IP STK39 STRIP2 STX1A STX6 STXBP4 SUCO SULT1C2 SUPT3H SUV39H1 SUV39H2 SYT8 TACC3 TARBP1 TBC1D16 TBC1D22B TBC1D7 TBCC TBX19 TCERG1 TCF19 TCF3 TCHP TCOF1 TCTN2 TEAD2 TEAD4 TEDC2 TESC TFRC THAP8 THOC5 TIGD5 TIMELESS TINAG TIPIN TJAP1 TLCD1 TLCD3A TMC5 TMEM101 TMEM120B TMEM147 TMEM150B TMEM151A TMEM163 TMEM164 TMEM178A TMEM184B TMEM237 TMEM255A TMEM267 TMEM54 TMEM65 TMEM79 TMEM81 TMEM98 TNFRSF21 TNFRSF4 TNNI2 TNNT1 TOMM40 TOMM40L TONSL TOPBP1 TPCN1 TPD52L2 TPM2 TRAF2 TRAF5 TRAIP TREM2 TRIM11 TRIM25 TRIM28 TRIM45 TRIM54 TRIM65 TRIP13 TRMT1 TRMU TRNP1 TROAP TRPC1 TSEN54 TSPAN15 TSPAN17 TSPO2 TTC39A TTF2 TTK TTL TTLL1 TTLL4 TTYH3 TUBA4B TUBB2B TUBG2 TULP3 TYRO3 UAP1L1 UBAP2L UBE2O UBE2Q2 UBQLN4 UBXN11 UCHL1 UCK2 UCN UFC1 UHRF1 ULBP2 UNC119B UNC5B UNK UNKL UPF3B UQCC6 USF1 USP21 USP54 VAT1 VCAN VLDLR VPS33A VPS45 VPS72 VRK1 VSIG10 VSIG10L WASF1 WDCP WDHD1 WDR4 WDR62 WDR76 WDR91 XPO5 XRCC2 XRCC3 XTBD1 YEATS2 YJEFN3 YKT6 ZBED8 ZBTB12 ZBTB26 ZBTB40 ZBTB41 ZC2HC1A ZC3H3 ZC3HAV1L ZFP41 ZFP69B ZFTRAF1 ZIC2 ZKSCAN3 ZMIZ2 ZMYND19 ZNF142 ZNF174 ZNF205 ZNF213 ZNF239 ZNF296 ZNF320 ZNF341 ZNF473 ZNF514 ZNF530 ZNF532 ZNF544 ZNF580 ZNF581 ZNF589 ZNF605 ZNF692 ZNF696 ZNF71 ZNF736 ZNF761 ZNF775 ZNF785 ZNF789 ZNF792 ZNF8 ZNF83 ZNF841 ZNF865 ZP3 ZSCAN2 ZSCAN9 ZSWIM1

Column: 13402_2025_1147_MOESM6_ESM.xlsx-Table_S4_3_Venn-Scissor_AND_Tumor_AND_Prognosis
Genes (156): AKR1B10 AKR1C3 ANXA2 ARL4A ASPM ASRGL1 ATP1B3 AURKA B3GNT5 BAG2 BIRC5 BLVRA BSG C12orf75 CACYBP CBX1 CCDC28B CCDC34 CCNB1 CCT3 CCT5 CCT6A CD109 CD151 CDC20 CDK1 CDK4 CDKN2A CDKN2C CDKN3 CENPF CENPK CENPM CENPW CKS1B CKS2 CLGN CLIC1 COXFA4L2 CSTB CTHRC1 CTSA CYP7A1 CYSTM1 DCAF13 DDAH2 DDX39A DDX49 DNMT1 DTYMK DYNLRB1 ECT2 EGLN3 EIF5A2 ELOC ENAH FABP5 FADS1 FAM111B FEN1 G6PD GPAA1 HMGA1 HMGB2 HMMR HSPA1A HSPA6 HSPB1 ILF2 IMPDH2 ITGB1BP1 JPT1 KPNA2 LAGE3 LAPTM4B LSM2 LSM4 MAD2L1 MAEL MAGEA12 MANF MARCKS MCM7 MKI67 MRPS23 NAA10 NAXE NDC80 NDRG1 NEU1 NHP2 NME1 NOP56 NPM1 NR2C2AP NUF2 PABPC1 PAFAH1B3 PBK PCLAF PDRG1 PIR PKIB PKM PPP1R16A PRKDC PSMD4 PSPH PTTG1 PUF60 RAD51AP1 RALY RBCK1 RFC4 RPSA RRM1 RRM2 RRP9 S100A10 S100A11 SAE1 SESTD1 SF3B4 SFN SLC25A39 SLC39A7 SLC50A1 SMC4 SNRPB SNRPC SNRPD1 SOX4 SPAG4 SPATS2 SPP1 SQLE STIP1 STMN1 TAGLN2 TCEAL9 TK1 TKT TMEM106C TMEM9 TMSB10 TOP2A TPGS2 TPX2 TRIM16 TUBG1 TYMS UBE2S UBE2T VNN2 ZNF706 ZWINT

Column: 13402_2025_1147_MOESM8_ESM.xlsx-Table_S6_1_Tmarker-gene
Genes (1328): AAK1 ABHD17A ACAP1 ACOT9 ACP5 ACTB ACTG1 ADAM10 ADD3 ADGRE5 AGO2 AHI1 AHNAK AHSA1 AIP AKAP13 AKIRIN1 AKIRIN2 AKNA ALB ALDOA ALOX5AP AMBP AMD1 ANAPC11 ANAPC16 ANKRD12 ANKRD28 ANP32A ANXA1 ANXA2 ANXA5 ANXA7 AP2S1 APBB1IP APLP2 APMAP APOA1 APOA2 APOBEC3C APOBEC3G APOC1 APOC3 APOE APOH APOL6 APRT AQP3 ARAP2 ARF6 ARHGAP15 ARHGAP30 ARHGAP45 ARHGAP9 ARID1B ARID4B ARID5B ARL4A ARL4C ARL6IP1 ARL6IP4 ARL6IP5 ARLN ARPC1B ARPC4 ARPC5 ARPC5L ARPP19 ASXL2 ATF3 ATF4 ATM ATOX1 ATP1A1 ATP1B3 ATP2B1 ATP5F1A ATP5F1B ATP5F1C ATP5F1D ATP5F1E ATP5IF1 ATP5MC1 ATP5MC2 ATP5MC3 ATP5ME ATP5MF ATP5MG ATP5MJ ATP5MK ATP5PB ATP5PD ATP5PF ATP5PO ATP6V0E1 ATP6V1G1 ATRX ATXN1 B2M B4GALT1 BACH1 BAG3 BANF1 BATF BAX BAZ1A BBLN BCAS2 BCL11B BCL2 BCL2L11 BDP1 BEX3 BHLHE40 BICDL1 BIN2 BIRC3 BLOC1S1 BNIP3L BOD1L1 BPTF BRAF BRK1 BST2 BTG1 BTG2 BTG3 BTN3A2 BUB3 BUD31 C12orf57 C12orf75 C16orf54 C19orf53 C1orf56 C3 C6orf62 CACYBP CALM1 CALM2 CALM3 CALR CAP1 CAPG CAPZA1 CAPZB CARD16 CASP1 CASP4 CAST CBLB CBX3 CCDC107 CCDC66 CCDC85B CCDC88C CCL3 CCL3L1 CCL3L3 CCL4 CCL4L2 CCL5 CCM2 CCND2 CCND3 CCNG2 CCNH CCNI CCR6 CCR7 CCT2 CCT3 CCT4 CD160 CD164 CD2 CD247 CD27 CD28 CD37 CD3D CD3E CD3G CD4 CD44 CD47 CD48 CD52 CD53 CD55 CD58 CD59 CD6 CD63 CD69 CD7 CD74 CD79B CD81 CD82 CD83 CD84 CD8A CD8B CD99 CDC14A CDC42SE1 CDK2AP2 CDKN1A CDKN1B CDV3 CEBPB CEBPD CELF2 CEMIP2 CENPC CFAP20 CFLAR CHCHD10 CHD1 CHMP2A CHMP2B CHMP4A CHORDC1 CHST12 CHURC1 CIAO2B CIB1 CIRBP CISD2 CITED2 CKLF CKS2 CLEC2B CLEC2D CLIC3 CLIP1 CLK1 CLTA CMC1 CMC2 CMPK1 CMTM6 CNIH1 CNN2 CNOT6L COMMD3 COMMD6 COMMD7 COPS9 COQ10B CORO1A CORO1B COTL1 COX14 COX17 COX20 COX4I1 COX5A COX5B COX6A1 COX6B1 COX6C COX7A2 COX7A2L COX7B COX7C COX8A COXFA4 CREM CRIP1 CRTAM CRYBG1 CSGALNACT2 CSK CSRNP1 CST7 CTLA4 CTNNB1 CTSC CTSD CTSS CTSW CTSZ CUTA CXCR3 CXCR4 CXCR6 CYBA CYCS CYLD CYRIB CYTH1 CYTIP DAZAP2 DBI DCXR DDHD1 DDIT4 DDT DDX17 DDX21 DDX24 DDX3X DDX3Y DDX5 DEDD2 DENND2D DGKZ DHRS7 DIAPH1 DNAJA1 DNAJA4 DNAJB1 DNAJB4 DNAJB6 DNAJB9 DNAJC1 DNAJC15 DNAJC7 DNPH1 DNTTIP2 DOCK10 DOK2 DRAP1 DSTN DUSP1 DUSP10 DUSP16 DUSP2 DUSP4 DUSP5 DYNC1H1 DYNC1I2 DYNLL1 DYNLRB1 EAPP ECH1 EDF1 EEF1A1 EEF1B2 EEF1D EEF2 EFHD2 EID1 EIF1 EIF2S2 EIF3A EIF3D EIF3E EIF3F EIF3G EIF3H EIF3J EIF3K EIF3L EIF3M EIF4A1 EIF4A2 EIF4A3 EIF4B EIF5 EIF5A ELF1 ELL2 ELOB ELOC EMB EMD EML4 EMP3 ENO1 ENTPD1 EPSTI1 ERH ERP29 ETS1 EVI2A EVI2B EVL EZR FABP1 FABP5 FAM107B FAM133B FAM177A1 FAM3C FAS FAU FBL FCER1G FCGR3A FCMR FGA FGB FGFBP2 FGG FGL1 FIS1 FKBP11 FKBP1A FKBP4 FKBP5 FLNA FLT3LG FMNL1 FNBP1 FOS FOSB FOSL2 FOXN3 FOXO1 FOXP1 FOXP3 FRMD4B FTH1 FTL FXYD5 FYB1 FYN G3BP2 GABARAPL1 GABARAPL2 GABPB1 GADD45A GADD45B GADD45G GALM GAPDH GATA3 GBP1 GBP2 GBP4 GBP5 GCC2 GCHFR GIMAP1 GIMAP4 GIMAP7 GK GLCCI1 GLIPR1 GLIPR2 GLRX GLS GMFG GNA15 GNAI2 GNAI3 GNAS GNG2 GNG5 GNLY GNPTAB GOLGA4 GOLGB1 GPATCH8 GPBP1 GPR171 GPR183 GPR65 GPSM3 GPX1 GRB2 GRK2 GSPT1 GSTO1 GSTP1 GTF2B GTF3A GTF3C6 GYPC GZMA GZMB GZMH GZMK GZMM H1-10 H3-3B H4C3 HADHB HAVCR2 HBA2 HBB HBP1 HCST HERPUD1 HIGD2A HINT1 HLA-A HLA-B HLA-C HLA-DMA HLA-DPA1 HLA-DPB1 HLA-DQA1 HLA-DQB1 HLA-DRA HLA-DRB1 HLA-DRB5 HLA-E HLA-F HMGB1 HMGB2 HMGN2 HMGN3 HNRNPA0 HNRNPA1 HNRNPA2B1 HNRNPD HNRNPK HNRNPLL HNRNPU HNRNPUL1 HOPX HP HPGD HPX HSD17B11 HSP90AA1 HSP90AB1 HSP90B1 HSPA1A HSPA1B HSPA4 HSPA5 HSPA6 HSPA8 HSPB1 HSPD1 HSPE1 HSPH1 HTATIP2 ICAM3 ICOS ID2 ID3 IDH2 IDI1 IDS IER2 IER5 IER5L IFI16 IFI27L2 IFI6 IFITM1 IFITM2 IFITM3 IFNG IFNGR1 IFRD1 IKZF1 IKZF2 IKZF3 IL10RA IL16 IL18R1 IL2RA IL2RB IL2RG IL32 IL6ST IL7R INTS6 IPCEF1 IQGAP1 IQGAP2 IRF1 IRF2BP2 IRS2 ISCA1 ISCU ISG15 ITGA4 ITGAL ITGB1 ITGB2 ITK ITM2A IVNS1ABP JAK1 JMJD1C JMJD6 JMY JOSD1 JPT1 JTB JUN JUNB JUND KANSL1 KDM6B KIF5B KLF2 KLF6 KLRB1 KLRC1 KLRD1 KLRF1 KLRG1 KMT2A KMT2E KPNA2 KRAS KRT10 KRTCAP2 LAG3 LAIR2 LAMTOR1 LAMTOR4 LAPTM4A LAYN LCK LDHA LDHB LEPROTL1 LGALS1 LGALS3 LIMA1 LIMD2 LIMS1 LITAF LMAN1 LMNA LPIN2 LRRFIP1 LSM2 LSM3 LSM7 LSM8 LSP1 LTB LUC7L3 LY6E LYAR LYST MACF1 MAF MALT1 MAN1A2 MAP2K2 MAPK1 MAST4 MATK MBD2 MBP MCL1 MEAF6 MECP2 METRNL METTL8 METTL9 MGAT4A MICOS10 MIDN MIER1 MIF MKNK2 MOB4 MORF4L1 MPHOSPH8 MRFAP1 MRPL1 MRPL18 MRPL33 MRPL51 MRPL52 MRPS21 MRPS6 MSI2 MT-ATP6 MT-ATP8 MT-CO1 MT-CO2 MT-CO3 MT-CYB MT-ND1 MT-ND2 MT-ND3 MT-ND4 MT-ND4L MT-ND5 MT-ND6 MT1E MT1F MT1G MT1X MT2A MTPN MXD4 MYADM MYL12A MYL6 MYLIP MYO1F MYO1G MZT2B N4BP1 NAA50 NABP1 NACA NAMPT NAP1L1 NASP NBEAL1 NCF4 NCK2 NCOA3 NCOR2 NDFIP1 NDUFA1 NDUFA11 NDUFA12 NDUFA13 NDUFA2 NDUFA3 NDUFA5 NDUFA6 NDUFAF3 NDUFB1 NDUFB10 NDUFB11 NDUFB2 NDUFB4 NDUFB7 NDUFB8 NDUFB9 NDUFC1 NDUFS5 NDUFS6 NDUFS8 NDUFV2 NEDD8 NEDD9 NEU1 NFE2L2 NFKB1 NFKB2 NFKBIA NHERF1 NINJ1 NKG7 NME3 NOL7 NOP10 NOP53 NOP58 NPC2 NPM1 NR3C1 NR4A1 NR4A2 NSD3 NSMCE3 NT5C3A NUCB2 NUCKS1 NUCLEOLIN NUDC NUDT5 NUFIP2 OASL OAZ1 ODC1 ODF2L OGA ORAI1 ORM1 ORM2 OST4 OSTF1 P2RY10 P4HB PA2G4 PABPC1 PAFAH1B1 PAIP2 PAK2 PARK7 PARP14 PARP8 PAXX PBXIP1 PCBP1 PCBP2 PCNP PCSK7 PDCD1 PDCD4 PDCD5 PDCL3 PDE4B PDE4D PDE7A PDIA3 PELI1 PER1 PET100 PFDN5 PFKFB3 PFN1 PGAM1 PGK1 PHACTR2 PHB2 PHF20 PHF20L1 PHLDA1 PHPT1 PHTF2 PIK3IP1 PIK3R1 PIM1 PIM2 PIM3 PIP4K2A PKM PLAAT4 PLAC8 PLCG2 PLEK PLIN2 PLK3 PLP2 PMAIP1 PMF1 PMVK PNISR PNN PNP PNRC1 POLR2G POLR2J3 POLR2L POLR3GL POMP POU2F2 PPA1 PPDPF PPM1G PPP1CA PPP1CB PPP1R12A PPP1R15A PPP1R18 PPP1R2 PPP2R5C PRDM1 PRDM2 PRDX1 PRDX2 PRDX5 PRELID1 PRF1 PRKCH PRMT2 PRNP PRR13 PRRC2C PSAP PSMA2 PSMA4 PSMB1 PSMB3 PSMB8 PSMB9 PSMD7 PSMD8 PSME1 PSME2 PSTPIP1 PTGER4 PTGES3 PTMA PTMS PTP4A1 PTP4A2 PTPN1 PTPN22 PTPN4 PTPN6 PTPN7 PTPRC PTTG1 PYCARD PYHIN1 PYURF RAB10 RAB11FIP1 RAB27A RAB29 RAB2A RAB7A RAB9A RAC1 RAC2 RACK1 RALGAPA1 RALY RANBP1 RANBP2 RAP1A RAP1B RASAL3 RASGRP1 RBCK1 RBM3 RBMS1 RBMX RBP4 RBPJ RBX1 RCAN3 RCSD1 REL REX1BD REXO2 RFTN1 RGCC RGS1 RGS10 RGS2 RHBDD2 RHOB RHOC RHOG RHOH RILPL2 RIPOR2 RNASET2 RNF115 RNF125 RNF145 RNF149 RNF181 RNF19A RNF213 RNH1 RNMT RNPS1 ROMO1 RORA RPL10 RPL10A RPL11 RPL12 RPL13 RPL13A RPL14 RPL15 RPL17 RPL18 RPL18A RPL19 RPL21 RPL22 RPL23 RPL23A RPL27 RPL27A RPL28 RPL29 RPL3 RPL30 RPL31 RPL32 RPL34 RPL35 RPL35A RPL36 RPL36A RPL36AL RPL37 RPL37A RPL38 RPL39 RPL4 RPL41 RPL5 RPL6 RPL7 RPL7A RPL8 RPL9 RPLP0 RPLP1 RPLP2 RPN2 RPS10 RPS12 RPS13 RPS14 RPS15 RPS15A RPS16 RPS17 RPS18 RPS19 RPS19BP1 RPS2 RPS20 RPS21 RPS23 RPS24 RPS26 RPS27 RPS27A RPS27L RPS28 RPS29 RPS3 RPS3A RPS4X RPS4Y1 RPS5 RPS6 RPS7 RPS8 RPS9 RPSA RSBN1 RSBN1L RSL24D1 RSRC2 RSRP1 RTKN2 RTRAF RUNX3 RWDD1 RYBP S100A10 S100A11 S100A4 S100A6 S1PR4 SAA1 SAA2 SAMD3 SAMD9 SAMD9L SAMHD1 SAMSN1 SAR1B SARAF SAT1 SATB1 SC5D SCAND1 SCP2 SDCBP SDF4 SEC11A SEC11C SEC14L1 SEC61B SEC61G SEC62 SELENOF SELENOH SELENOK SELENOS SELENOT SELENOW SELL SEM1 SEPTIN1 SEPTIN6 SEPTIN7 SEPTIN9 SERBP1 SERF2 SERP1 SERPINA1 SERPINB9 SERPINH1 SERTAD1 SET SF3B5 SFPQ SH2D1A SH2D2A SH3BGRL SH3BGRL3 SH3KBP1 SIGIRR SIRAL2 SIRPG SIT1 SKAP1 SKIL SLA SLAMF1 SLBP SLC25A5 SLC25A6 SLC2A3 SLC38A2 SLC3A2 SLC5A3 SLIRP SMAP1 SMAP2 SMARCA5 SMC4 SMCHD1 SMDT1 SMIM26 SMS SNRPB2 SNRPD2 SNRPE SNRPF SNRPG SNX3 SNX5 SNX9 SOCS1 SOCS3 SOD1 SON SP100 SP110 SP140 SPATS2L SPCS1 SPN SPOCK2 SPON2 SPTAN1 SPTY2D1 SQSTM1 SRGN SRP14 SRP9 SRRM2 SRRT SRSF2 SRSF3 SRSF5 SRSF7 SRSF9 SSBP1 SSR2 SSR4 SSU72 ST13 STAM STAT1 STAT3 STAT4 STING1 STIP1 STK10 STK17A STK17B STK4 STOM STUB1 STX11 SUMO2 SUN2 SUPT4H1 SURF4 SYAP1 SYF2 SYNE1 SYNE2 SYNGR2 SYTL3 TAF10 TAGAP TAGLN2 TALDO1 TANK TAP1 TAPBP TBC1D10C TBC1D4 TBCA TBCB TC2N TCF25 TCF7 TCP1 TENT5C TERF2IP TGFB1 TIGIT TIMP1 TIPARP TLE4 TLE5 TLK1 TMA7 TMBIM4 TMED10 TMED2 TMEM123 TMEM154 TMEM165 TMEM219 TMEM230 TMEM258 TMF1 TMIGD2 TMPO TMSB10 TMSB4X TNFAIP3 TNFAIP8 TNFRSF18 TNFRSF1B TNFRSF25 TNFRSF4 TNFRSF9 TNFSF9 TNIP1 TNRC6B TOB1 TOMM7 TOP1 TOPORS TOR1AIP2 TPI1 TPM3 TPM4 TPP1 TPR TPT1 TRA2B TRAF1 TRAF3 TRAF3IP3 TRAPPC1 TRAT1 TRIM22 TRIR TRMT112 TSC22D3 TSC22D4 TSPYL2 TTR TUBA1A TUBA1B TUBA1C TUBA4A TUBB TUBB4B TUFM TUT4 TUT7 TXK TXN TXNDC17 TXNIP TYMP TYROBP UBALD2 UBB UBC UBE2A UBE2B UBE2D2 UBE2D3 UBE2L3 UBE2L6 UBE2M UBE2S UBL5 UBXN1 UCP2 UFC1 UGP2 UPP1 UQCR10 UQCR11 UQCRB UQCRH UQCRQ USP15 USP36 USP47 USP48 UTRN UXT VAMP2 VAMP5 VAMP8 VCAM1 VCP VIM VMA21 VMP1 VPS37B VTN WDR1 WDR74 WDR83OS WIPF1 WNK1 XAF1 XBP1 XCL2 YBX1 YIPF5 YME1L1 YPEL3 YPEL5 YWHAB YWHAQ YWHAZ ZAP70 ZBTB1 ZBTB38 ZC3H12D ZC3H7A ZC3HAV1 ZEB1 ZEB2 ZFAND2A ZFP36 ZFP36L2 ZNF267 ZNF292 ZNF331 ZNHIT1 ZRANB2
